Source: Rummagene, which extracts columns of genes from supplementary tables. Genes are given as human symbols even where the study used another organism, and not in the table's order.

Genes (12): PAM, CHAT, TH, CP, TRH, QPCT, DDC, GAD1, HM13, HDC, GAD2, GLS
Column: v1.xml-Table_1-Transcript_protein_identifications

Paper: PMC7336123
